Paper: PMC5970234
Gene lists read by software from the paper's tables and supplementary files (Rummagene). Names were converted to human gene symbols, whatever the organism studied; row order is not kept.

Column: 41467_2018_4448_MOESM11_ESM.xlsx-8_SNV_WGS-Unnamed_7
Caption: Supplementary Data 8
Genes (538): MACF1 TFPI PTCHD4 SELE SHC2 PMS2 CLK2 CFAP221 TLE4 NCKAP5L PLCG2 ZNF726 SLC16A11 BAIAP3 TTC31 NAB1 EHMT1 MDC1 MBD2 CREB3 FLG2 ZBTB33 OR13C5 ZNF732 SEMA3E TFF2 HLA-DMA ABCA12 CDHR5 CNTNAP2 TMPRSS9 CCSER1 ARHGAP29 PRICKLE1 TPTE2 PUM3 SORCS3 CAPN9 RIMS1 SPRR2E KRT14 PRSS57 CACNA1D TEX14 REXO1 ANKRD12 FTH1 MS4A10 PEAR1 SVIL IGSF9 KCNH4 DPF1 C2CD5 PCDHB9 NGF MLXIPL NAP1L5 NF1 ESPN MAGEA4 FCGR2A ZSCAN10 TTN MBD3L3 RUFY1 ZFR UPK3B TMF1 ZNF235 RNASEL ANKRD6 ADGRG6 OR5D16 RASGRP4 GABRA6 FRG1 PKD1 GRIN2B GPC3 AGAP4 SLC16A2 ZNF208 ARHGAP20 MEX3B ABCA2 LRRIQ1 PTEN OPN1SW GJA10 FLG DPYSL5 KCNJ5 PCDHA1 CLASP2 IGFL1 DNMT3A GOLGA6L6 SULT1A1 DNAH2 SNAP47 TEX13A GPHB5 SACK1G HCAR2 PARP4 OR5H14 UAP1L1 CFAP251 CRYGC OR4D6 RIN3 VWA5B1 SIGLECL1 EMILIN1 LUZP4 NSL1 KRTAP10-4 RNASE6 MUC21 NYAP2 MSH3 THRA DAGLB NPY1R CTAGE1 ZNF92 COL4A1 TTC6 RILP TXNDC2 WDR33 GABRA1 CEP290 EPHB2 KRTAP4-7 PXDN APC TUBG1 PDZRN4 AHNAK KMT2C STK35 TMEM108 RASGRF1 PPAT TRPM6 GPAT4 DGKZ ITGA4 CTNNA1 CCDC177 CSPG4 APC2 FXYD5 FCGR1A OR6V1 ACACB TP53 ZBTB45 NBPF3 PNMA3 HRNR PTPN13 RELB KMT5A HEPACAM VCX3A QRICH2 TUBGCP6 ESPL1 DIAPH3 SYT4 ZNF595 SSX7 THSD7B DISP1 KIAA1210 OR11L1 CYP4Z1 FCGR3A STEEP1 H3-3A GGT1 RNF213 KIF4A CGRRF1 TRIML2 SCOC PKHD1 OR2F2 CFAP91 SH3GL1 NPIPB3 TLR3 GID4 PSG2 TNK2 SEMG2 KCNK9 MUCL3 PNRC2 POLR3B FLT4 KATNAL2 UBE4A DPPA4 ZNF648 ESCO1 CYP8B1 POLG OR6X1 OR5M11 POTEI GRIA1 HMCN2 FAM193A OR2A7 ITPRID1 PATJ KRTAP4-5 MED12 DRP2 IFT54 PRG4 PAK5 LDB3 SLCO4A1 ATP10A APLNR ARHGAP11A NPIPA1 RASIP1 LRRC61 ZAN PCDH11X PAPOLG ADAM29 KLK7 HFM1 ZNF99 KIRREL2 DEAF1 PIK3C2B DCAF1 BEST3 CSDC2 TARBP2 CASP1 JAK1 SLCO4C1 PNRC1 PTPN11 RTL3 FAM135A NSUN5 SF3B1 HCN1 KMT2A CREG2 MUC16 ZNF844 ERBB2 SYP ADGRE2 AMPD1 PDE5A METTL4 F5 MAGEB6 BRAF BBC3 LY6G5B PIP4K2B ZP3 OTOG DDN TECTB GLUL MAPK9 HTR1E CNTNAP5 SLC9C2 PPFIA4 HELZ2 POTEG CHST3 IL4R SPATA31C2 PCDHA7 TUBB8 MLLT6 DYNC2I2 DPYS FAM47C NKX2-6 FTSJ1 IGFN1 TMPRSS2 PRSS2 MEGF6 SERPINB3 CLCNKB MST1 ZXDA MYH4 DRC5 GPRC5D HLA-DRA CLIC6 OR8B12 CDH16 NCR1 GPR32 LRRC25 MAEL NBPF15 COL4A5 NCOR1 ZNF98 PRKCG SDR42E1 FREM1 ZNF729 RBMXL3 FRMPD1 POTEF ANKAR SCN9A ADGRG2 FUS ABCC8 PPFIA2 NCDN CROCC RHCE IL9R PRAMEF4 ASPM INPP1 HLA-DRB1 CYP2A6 INTS15 SLC44A5 GP1BA HECW1 HMCN1 TRIM42 GOLGA6L22 STYK1 OTX2 SLC26A5 EPHA10 YWHAB TAB1 B4GALT1 NEFL ZNF419 ZNF431 PIK3C2A RASAL2 RYR1 MTM1 NBPF1 ZNF680 NPRL3 EIF5AL1 DEFB112 ITM2C GLI1 NOTCH4 GOLGA6B PRAMEF2 SP100 BTK DYSF MEGF8 OR52B6 CBFA2T3 ZBTB34 LAMA1 MS4A12 WDR72 PRR36 OR4M1 HLA-E GPR85 PRKCH NBEA SOX1 CACNA2D2 GJA1 RPGRIP1L MUC12 LPIN2 PAPPA KIAA0232 PMPCA CIMAP1D TEX11 CYP2B6 MUC19 CASK UBR4 LSP1 TLL1 TNFRSF18 DENND2C NPEPPS FREM3 ARMCX1 RFPL2 ZNF492 MCTP1 GOLGA8R SCN8A SMLR1 CLRN2 UBTFL1 PAN2 PIK3C2G PTPRZ1 RYR2 RASGRF2 TSEN15 TEX101 RUNX3 NBEAL2 KRT12 CEP170 SLC15A1 PIK3CA TRIOBP LIAT1 ZNF257 KLF2 SLAIN1 ZNF395 PHLDA1 PDPR ZNF630 SASH1 DCN BOP1 COBL NLRP9 PPM1D SCN10A ANP32E GCNA POTEH EMC1 CNTN4 CYBA RETSAT GLDN CDH17 MYEF2 CD34 MYH15 ARL17A CWF19L2 CNTFR ISLR2 SH3RF2 MCTP2 MAP3K9 CLCNKA RNASET2 PCDHB7 IGSF3 C5orf63 PPEF2 EGFR SYT10 LRRK1 MAPK8IP1 UPF2 FCN2 SERPINB2 MUC5B NUTM2A DEPDC5 HES5 SBSN DOCK11 DYNLRB2 SCN3A PHF20 ARHGAP24 MUC17 TPSD1 ITGA10 TRPV4 BCAR3 DYNC1H1 BSN ZNF248 CDH20 ADGRE3 HS6ST1 TSPEAR ESYT3 ALPK3 TTC3 SYDE2 MXRA5 FSTL4 USH2A FGD2 PCDHB16 MED14 PAGE2B NBPF8 FCRL5 ALPP SMARCA4 ALDH3A1 RHPN2 MUC4 NRCAM CACNA1C NUAK1 RYR3 KRT79 SLC17A6 UNC50 CFAP47 MUC2 NRAP RREB1 ICAM5 CRNN NUTM2G RAVER1 JPH3 TIMD4 CEBPZ

Column: 41467_2018_4448_MOESM8_ESM.xlsx-5_CNV_WES-Supplementary_Data_5_Summary_of_the_copy_number_alterations_by_WES_in_the_discovery_cohort_of_TERTpWT-IDHWT_gliomas_n_25
Caption: 1. Recurrently mutated genes in TERTpWT-IDHWT GBM occurred in pathways including the RTK/RAS/PI3K (88%), P**5**  Supplementary Data 5
Genes (319): ZNF713 GLDC PHLDA1 INTS1 NAV3 VSTM2A PSIP1 GLIPR1L1 LFNG MAP3K12 KRT78 CDK4 PTPRB TBC1D15 FZD5 IFNA8 SPATA18 HES6 IL22 ZFC3H1 RANBP6 AMZ1 BIN2 ATP23 LGR5 KRT4 METTL21A AK3 EEF1AKMT3 RFX3 SCN8A ADISSP AGAP2 DYTN NACAD PDGFRA FASTKD2 GLIPR1L2 KRT84 NUPR2 HACD4 SEC61G ATP5MC2 BEST3 SOX2 IL33 THAP2 GFRA4 KRT86 GPR146 MYG1 FIP1L1 FBXL18 ZDBF2 EGFR DTX2 ZNF740 ACVRL1 FIGNL2 MARCHF9 NFIB KRT5 NMU IFNA5 SUMF2 LIMD2 FAM20C C20orf204 CDKN2A TSPAN19 KRT73 SNAPC3 HOPX IFNA21 CREB1 ACTB TSPAN31 PHKG1 CSAD SSC4D CRACD KRT7 KRT76 SLC2A4RG ZDHHC21 ABCA6 TAMALIN TMBIM1 PCBP2 INO80D KRT81 NUP107 TRNP1 KLF7 SP6 PRR13 MDM4 EIF4B PTPRR PDCL2 KRT6C RARG CCNYL1 CCT6A EXOC1 AP5S1 CAPS2 CSRP2 VOPP1 NPB ARHGAP28 CPO KRT6B CRHR2 MDM2 KRT2 NAP1L1 CHIC2 LKAAEAR1 UHRF2 CDKN2B HSPB1 KCNC2 ARL9 GPD1 KDR CYP2W1 ADAM23 SPATA6L ITGB7 GLIS3 PFDN5 CPSF6 KRT80 LCE1F KCNMB4 KRT6A TTYH3 RIC1 GLIPR1 PNKD KRT79 LIME1 PIERCE2 PPP1R15B POLR2B DCUN1D4 CDC37L1 VLDLR PAWR CMKLR2 NIPSNAP2 CALCOCO1 TUSC1 TPPP3 IFNB1 ERMP1 ADGRL3 CCDC171 MYO1G NOA1 IGFBP7 CCDC59 SLC16A7 SRP72 NR4A1 ACVR1B KRT72 TSPAN8 METTL25 CD274 IFNE KRT1 CER1 LRRC66 SOAT2 LIMA1 LRIG3 PGAM2 LRATD2 TAB3 CPM MPDZ VPS37D TPD52L3 LRRIQ1 FAABTP SLC61A1 KRT77 CLOCK ATG101 SAXO6 KRT74 PLPP6 KLHL9 KRT82 FRS2 AAAS COX14 VWA5B2 FTHL17 ATF7 MBLAC1 IFNG KRT8 DMRTA1 GSDMC BRD10 PIK3C2B CTDSP2 KRT83 MYL7 PSPH REST RAB3IP IMMP2L GK PRLH ELFN1 CCT2 BNC2 TPH2 RFPL4AL1 INMT SP7 IFNW1 MLANA GSX2 KRT75 LNX1 TRIL EEF1B2 SCFD2 CEP135 FSCN1 PLEKHM3 TNS2 SP1 SGCB NANOS2 METTL1 KRT18 KRR1 ASL CENPB LANCL2 KIT PPAT SPRYD3 CERS5 TMEM165 LYZ BBS10 LRRN2 KRT85 GATA5 IFNA2 FREM1 MICALL2 MYRFL AVIL ELAVL2 SPINK2 KRT71 AMHR2 FEV SLC35E3 OSBPL8 TSFM CHRD CAMK2N2 DMD UPK3B AASDH YEATS4 HMSD SLC1A1 ESPL1 RAP1B RAB21 KCNV2 SEPTIN14 LAMA1 STXBP4 TMTC2 MDH1B CNOT2 MTAP SRD5A3 NDUFS1 LURAP1L ZDHHC17 TARBP2 GALNT6 RASL11B MRPS17 CELA1 SNORC KRT3 IFNA6 MYC BRIP1 ABCA10 IL26 LRRC30 EFNA3 CYP27B1 IZUMO3 PPDPF TTC39B POLM SMARCA2 PUM3 USP46 TASL ANKRD33 LRRC10 PAICS IGFBP6

Column: 41467_2018_4448_MOESM8_ESM.xlsx-5_CNV_WES-Unnamed_6
Caption: 1. Recurrently mutated genes in TERTpWT-IDHWT GBM occurred in pathways including the RTK/RAS/PI3K (88%), P**5**  Supplementary Data 5
Genes (305): CCT2 SGCB BIN2 LRATD2 IGFBP7 SPINK2 UHRF2 MDM2 STXBP4 NFIB VWA5B2 COX14 TTC39B TMBIM1 PSPH ATP23 SLC2A4RG CEP135 PNKD MPDZ GATA5 NANOS2 SLC1A1 ZDHHC17 KRT85 GSDMC SOAT2 KRT1 TMEM165 MTAP NAV3 KRT6C CPO CER1 PTPRB KCNMB4 LIMA1 FTHL17 KRT4 RAB21 AMZ1 KRT2 CPM ZNF713 SEPTIN14 IZUMO3 AAAS ANKRD33 MYC LKAAEAR1 BRIP1 CSAD ABCA10 YEATS4 GLIS3 PIK3C2B IFNA5 EGFR EEF1B2 TMTC2 FAABTP PAICS CDK4 CCDC59 LAMA1 KRT76 SPRYD3 RANBP6 KRR1 KRT7 KLF7 SOX2 SPATA6L ERMP1 FRS2 CDKN2B PRR13 VPS37D CREB1 KRT86 MARCHF9 CMKLR2 FAM20C FSCN1 CD274 TSPAN31 CCDC171 MYL7 TPPP3 DCUN1D4 HACD4 KRT83 KRT75 PDGFRA CAPS2 KRT6A BRD10 RASL11B ADISSP KRT3 SSC4D PRLH CLOCK FBXL18 KRT81 IFNA21 SNAPC3 GLIPR1L2 ACVRL1 DMD ADAM23 BNC2 TAMALIN SP1 KLHL9 CDKN2A GSX2 ZFC3H1 ARL9 PAWR C20orf204 TSPAN8 TBC1D15 CDC37L1 PHLDA1 HES6 ITGB7 SLC61A1 FIP1L1 MBLAC1 USP46 RAB3IP CSRP2 SCFD2 SP7 ZNF740 BEST3 ATG101 KRT82 INTS1 IFNW1 LRRC30 NAP1L1 TPH2 KCNC2 LIMD2 PHKG1 LIME1 ADGRL3 LRIG3 VSTM2A LRRIQ1 KRT78 THAP2 NDUFS1 AP5S1 RAP1B PCBP2 TNS2 DTX2 OSBPL8 GK NIPSNAP2 TAB3 CTDSP2 SLC35E3 LFNG NACAD PPAT IFNG AVIL KRT73 BBS10 ESPL1 LGR5 LNX1 KRT77 AMHR2 ATP5MC2 IL26 RARG PLPP6 PFDN5 GLIPR1L1 FZD5 CRACD SLC16A7 CENPB GPD1 MAP3K12 ATF7 AK3 ARHGAP28 IFNE LANCL2 KRT84 HMSD PGAM2 MDM4 EFNA3 DMRTA1 INO80D METTL1 LYZ TARBP2 IL22 TPD52L3 CYP27B1 RIC1 SNORC TSFM NMU MYG1 RFX3 IFNA6 ZDBF2 HOPX CNOT2 CAMK2N2 PLEKHM3 SPATA18 KRT80 GALNT6 TASL POLM IFNB1 PSIP1 TTYH3 GFRA4 FEV IFNA2 CHIC2 PUM3 CALCOCO1 KRT74 CRHR2 CHRD IMMP2L KRT18 NR4A1 GPR146 ACTB KRT72 NUP107 EEF1AKMT3 CCT6A AGAP2 NPB MDH1B PPP1R15B SP6 KCNV2 METTL21A GLIPR1 CERS5 CELA1 GLDC LRRC66 KRT71 LURAP1L CYP2W1 LRRN2 SCN8A POLR2B MICALL2 ELAVL2 KRT79 ACVR1B METTL25 SRP72 ABCA6 SUMF2 LRRC10 AASDH PTPRR FASTKD2 VLDLR MYO1G SAXO6 SRD5A3 HSPB1 SMARCA2 KRT6B KIT CPSF6 NUPR2 FREM1 EXOC1 REST PDCL2 PPDPF MYRFL IL33 SEC61G MLANA IGFBP6 VOPP1 KRT5 KRT8 NOA1 CCNYL1 EIF4B KDR IFNA8 TUSC1

Column: 41467_2018_4448_MOESM9_ESM.xlsx-6_SMG_WES-Supplementary_Data_6_Significantly_mutated_genes_from_discovery_cohort_WES_IntOgen_analysis
Caption: (24%), ATRX (20%), and BRAF (20%), as well as two novel candidate drivers, SMARCAL1 (1**6**)  Supplementary Data 6
Genes (17): CDKN2B RB1 PTEN CDK4 ERBB2 MDM4 HMCN1 SMARCAL1 PPM1D NF1 PDGFRA MDM2 ATRX EGFR TP53 FGFR1 BRAF

Column: 41467_2018_4448_MOESM7_ESM.xlsx-4_SNV_WES-Supplementary_Data_4_Summary_of_the_somatic_coding_mutations_by_WES_in_the_discovery_cohort_of_TERTpWT-IDHWT_gliomas_n_25
Caption: Supplementary Data 4
Genes (1243): MYBBP1A CREG2 SCUBE1 DAOA UBE3C FOCAD KCP OR11L1 ZNF490 ZNF280D CREB3 RREB1 HDAC9 TPM2 ALPK3 SRMS DENND2C ERBB4 MAP4K4 TMEM200A PTPRZ1 ROBO4 CPA5 ZNF599 COPS7B ISLR2 NAB1 ABCA12 NIPBL SZT2 DMGDH ADAMTSL3 UBTF TTBK1 DPY19L1 INTS1 ITGA11 RBM6 WNT5B DYRK1B SBK1 LAMC2 INPPL1 FNDC1 MSR1 LPL GRM8 PLEKHM2 EML5 MTUS2 FAM47B KRTAP26-1 NCKAP5L MLLT6 OR2F2 RNGTT BACH2 FANCD2 OR51F1 SCGB1D1 MYH15 GJA1 ARID1A DNAH10 NLRP9 PAX8 SEMG2 CSF1R ESRRG NEXMIF TCAF2 STK11 ADGB GAK SLAIN1 ESPN SLFN11 FAM47A PRR30 PRDM15 DPP10 LIPI PNMA3 RASAL2 ANKH ASCL4 TENM2 OBSCN CDH8 GABRA1 RRP12 EPHA10 PUM3 SERPINA3 INSM2 BRD10 ZNF304 KCNJ11 TLR3 HEATR5B MDFI SPDL1 ESPL1 B4GALT1 NCOA6 SERPINB4 TMEM130 COL28A1 SCOC ADGRG2 FAM184B PNLIPRP3 KLHL33 MAGEA4 SLC4A3 BICC1 RFPL2 OAT DNAAF4 TMEM176B MUC16 GOLGB1 PTCHD3 USP28 TTN ASNSD1 HELB CAT CTBP2 PCDH19 RNF208 VWDE MYO10 FCMR ZHX3 PLPP5 RBM11 MGA SLFN12 LNX1 CTCF TLR8 ZNF408 BAIAP3 PLEKHO2 DNAH14 BMP4 SPTBN5 ZNF331 KRTAP4-7 NLRP4 PCDHB11 CYP24A1 PIP5K1B FHOD1 ADAM9 EGLN2 BCL6 ADGRE2 MAN2C1 ISX RAET1E SCML1 PHF20 USP24 ATIC PER2 CBFA2T3 OPA3 IFT172 RTL1 RIMS1 SLC15A1 ZNF235 CLRN2 CEMIP2 ZNF831 DNMT3A VHL PIH1D1 CCR1 PIK3R6 IGF1R TJP2 TEX13A POLI TRPC1 CCDC34 ADGRV1 DNAH6 SPG11 SYNE1 SPTLC3 ZNF395 BPTF TRPV4 CYBB INSYN2B CRYGS PIK3CA NXNL2 ANKRD17 ADSL SMARCA4 SLC36A2 PYHIN1 TOM1 SH3GL1 GPAT4 KCNK13 ATP2B1 LAMA1 SYT4 KATNAL2 LRPPRC TBC1D2B CFI DMRTB1 LHCGR SACS FLG OR4C16 TMF1 CES1 PRKX PCDH18 NOTCH3 MS4A12 PIP4K2B SOX1 OTOG KCNJ5 CASR ARAP2 FAM193A FSTL4 ADAMTS9 SPATA2 UBE2W HYDIN INSL4 PTPRO MED11 LENG8 DRP2 DNAJC13 POU3F1 TTC6 SFMBT2 CFAP251 SIX4 HTR1B PSMB11 SPATA31E1 OR14J1 TNFRSF11A DENND6A CDH17 AKT1S1 MSH3 PRAM1 UAP1L1 USP8 HCN1 CACNA1H NEUROG2 FAT1 DDB1 CAD IL22RA1 LDB3 GPATCH8 MPDZ PI4K2B WDPCP ZNF212 ZNF473 ICAM5 PAN2 PTEN VWA5B1 TAF1B OXA1L ANKAR BOP1 STK35 CYP26C1 KDM2B TPR CCDC150 MAGEC1 UBE4A SLCO4C1 TOP3B RNF213 RNASEL ZNF248 TBX4 PEAR1 UBN1 NCDN PRKCH MYO1F MYO18A NTSR1 RTL3 C4orf51 SF3B1 DOCK9 HFM1 SPOCK3 USP25 RTN4IP1 DSG1 TRIM33 NKAIN3 KIF24 ABCC8 STYK1 BCAR3 SGO2 NIPSNAP1 CENPE OR8B12 CYLD SLC47A1 RIMS2 CYP2B6 YEATS2 OTX2 FRMD7 ENAM MTM1 WDR18 ERCC4 TEX14 FAM135B KEL PMS2 SNRNP200 ZNF221 BTK ADCY2 SLC16A2 RYR3 LYZL4 PLCL1 SELE PTPRD BAGE3 MYT1L EBF1 OTOP1 ZFP3 JPH2 MUC19 PRKDC ZSWIM4 AHCYL2 IL1RAPL1 MYEF2 VWF DCST1 IGSF9 THEMIS OR5M11 VPS52 CILK1 KLB AFP ST6GALNAC5 PPFIA2 TBC1D32 TBC1D8B MAP3K9 ZNF160 CCDC166 CASK UPF2 POLK ZNF844 FGFR1 DDX4 DYNC2LI1 ARRDC1 SHC2 FGD3 TRPM6 SDR42E1 SORCS3 CMTR1 CLK2 ARFGEF2 MYH4 SHANK3 ADAMTS13 ENPP1 SHE CPZ HAUS8 ZNF275 RAB14 ZBTB33 IFFO2 ZSCAN10 WDR72 DPPA4 CDO1 NCKAP5 TPM1 COBL TNC MTCL1 CD69 KCNQ3 ESCO1 AK4 NYAP2 NBAS WDR13 GPHB5 TAF8 ZNF841 PHKA2 LY75 ZBTB21 TEX101 HEPACAM EMC1 NCOA1 PCDHGC5 TIMD4 USP39 ANKRD13A DPYS GRIA1 KRTAP19-6 ZC3H12A GJA10 SCYL3 TARBP2 HYCC2 SPG7 ZNF648 COL4A6 AGXT2 MEGF6 PTPRU CEP164 TIMCC FURIN PRX KTI12 CASP5 CACNA1F ZAP70 C3orf38 APC2 CNTFR DSP DDN ZNF630 IL18RAP DCN OR2AJ1 NRCAM UGT3A1 CACNA1C MAD1L1 CPNE5 MACF1 SUCO TRIM15 MAP3K10 DDC STYXL1 CHRNA4 DRC5 HECTD1 SNAP47 SIGLEC7 NFE2L1 MRGPRF ITPKB GDPD4 COL4A5 PEX5 AGRP KCNH5 CNTNAP5 OR10J5 SVIL CADPS2 POLDIP3 PKHD1L1 ELAVL4 CERS5 SHCBP1L EXOSC5 RASGRP4 WWP1 ABCA2 DNAJB13 POLR1A MAEL NEB CCDC160 UPP2 NDST4 PPP2R5A PLCG2 MLYCD NRAP HEATR5A OPLAH PRIMPOL TENM3 HJURP C10orf71 CFAP91 CPNE6 MAX UTP3 CACNG3 DTX3 HERC2 TRIM8 TFPI IFIT1 PRRC2A TINAGL1 BCLAF3 ZNF792 TECTB AKAP13 INTS15 CYTL1 ZC3H7B KIF2B CAPN13 CKMT2 RIN3 DNAH11 OR51V1 C8orf33 MRC2 PARP9 EZHIP TESK2 IFT25 MICAL2 LRGUK GRB10 ZBTB34 VIRMA CFTR MORC3 BLMH CD207 MTA1 SUV39H1 NR1H4 NPRL2 RPS6KA1 PPM1D DEPDC5 ORC1 CGN RELN PTCHD4 ATP9B MEX3B IGF2R TSPEAR TMPRSS2 HAPLN1 LRP1B GLDC OR1J4 ACOT7 PTPRR DPEP3 KIAA1210 PELP1 PTPRH KRT3 TTC5 TFF2 SLC27A6 NUAK1 CWF19L2 LRRK1 GPS2 MCTP1 NCOR1 TDRD9 CYP4Z1 SMLR1 SELENOP ITGAM AKAP9 RASIP1 SARDH IHH GRIN2B PPP2R1A OR4K17 INF2 F5 LAMA5 SDR16C5 RASGRF2 PRDM2 UBE3A BEST4 POLR1E KRT19 KLK7 SLC4A10 ADAMTS19 IGFN1 CD34 PRSS57 ARMC3 HEATR1 FAT4 TNFRSF18 NPHS1 ACTN3 ACTR3 SYP MGAT4C PIK3C2B MATK OTOGL FTSJ1 GPRC5D NUP188 TSPAN2 ZNF2 GRIN1 DOP1A TUBG1 BMP5 DYNC1H1 TAGLN3 MEPCE NT5C1B KCNG1 QTMAN PAQR9 CACNA2D4 FCN2 DEFB112 USP16 COL14A1 MYBPC2 NCBP2L OR6X1 SLC9C2 ZFR BCL11A SIN3B RHBDD3 DCAF12L2 AGRN IGFL1 MSC ERRFI1 RPS6KA5 AMBN SREK1IP1 MROH2B TOP2B RASGRF1 SPEF2 AXL SETDB2 TEX29 ZNFX1 FREM1 IRS4 DSG3 MUC5B TRIM42 LRRK2 ATRAID ALDH3A1 KCNE1 CNTNAP4 MAP4K1 ZNF606 CCDC38 CD109 SEMA3B CNPY1 KRT12 NEFL NCOA3 DOCK11 DRC7 OR5AR1 CAPS NOD2 COL22A1 SCN10A YBX1 VPS13B ESRP1 CRYBB3 BRAF SDK1 CHD3 KCNH8 PPP6R2 NOTCH4 VCF1 GLDN C22orf15 TMEM165 VWA8 C2CD5 MTHFSD SLC12A3 ING3 CMTM1 KRABD5 CCDC85A TEX11 PRKCG LRRC25 SETD2 PANX2 OR5D14 CDH12 LLGL2 CRPPA AQP1 ABCA5 RMI1 THSD7B ANKRD6 ZNF45 PAK5 ADAM29 MYO7B SPTA1 CRNN ITM2C KLHL41 RAPGEF1 ARHGAP32 RB1 H6PD OPN1SW CSNK2B RCAN2 MAGEB3 CCBE1 ITPRID1 MXRA5 DPF2 MEGF8 OSTF1 CFAP263 SEMA3A KIRREL2 TMEM270 CFAP221 PTHLH HK2 ITGA10 TRAM2 ISY1 CAPN9 RIPPLY3 OGA ATP8A2 TTF2 KCNB2 EXPH5 TAB1 DOCK2 RTN4 MS4A10 DSEL WDR33 TMEM108 ANP32E PDZD4 ADGRE1 PIK3C2G TMPRSS11E RP1 TMPRSS6 CRISP2 CRYGC OR8H2 SPMIP8 GPR171 MMP1 TRO CEP85 SNX25 CD209 SLCO4A1 EPG5 HELZ2 SERPINB2 PPEF2 PRR14 DCAKD DOT1L PPIE ARHGAP29 ANKRD66 STEAP4 DPYSL5 CNKSR2 MMP7 PCDHA13 SELP CNTN3 AZGP1 KCNH7 EVPLL RELB HOXB3 KARS1 CRB3 SLC17A7 HEY1 ADGRG7 HSPB1 SRRM1 LRP2 TMCO5A ADGRE3 HAPLN3 IL36G CHGB TAS2R40 LRRIQ1 OR4C15 CNKSR3 SPTBN4 ERBB2 PAPSS1 ASPG FHIP2B RRP9 HINT1 PDZRN4 ZNF827 FRMPD1 CTTN HIP1 OTUD1 ALDH1A1 REXO4 ALS2 DCBLD2 MAST4 PCSK6 NBEAL1 CEMIP DGKK SLITRK3 FBXO7 VOPP1 ARHGAP24 SLC12A5 KIAA0232 CACNA1A IL36B MATN4 LPIN3 PON2 EIF2AK3 MED12 OR6F1 FREM3 OR4D6 XKR6 ATP10A NPC1L1 ASPM HECW1 DEAF1 KRTAP4-1 ATP2B2 MED14 EPHB2 CACNG5 PPP1R3A OVCH2 EXOC7 TMPRSS9 ZNF292 C12orf60 SLC44A3 TAOK1 LCP2 MFSD6L PAX9 SYNE4 C19orf38 RRS1 ZFYVE21 APOB UNC80 FGD2 FUT1 BCORL1 UNC13C RYR2 USH2A MROH6 ARMCX1 IGSF3 FLT4 RPGRIP1L DYSF IQSEC3 MYO15A CDH20 EFCAB9 MCTP2 NPY1R PKHD1 SMAD7 MAPK8IP1 MYF6 GATD1 PKD1L2 BEND2 REEP4 CLDN19 SYDE2 NTRK2 RPL3L PRR19 EEFSEC ADAM19 NSL1 TRIML2 UBAP2L SACK1F NCR1 PATJ TYRP1 RILP SLC17A6 ARMH1 NBEA CDH16 MARCHF1 NDOR1 UQCC1 ZDBF2 TTC12 CSNK1A1L FBN2 POU2F2 PCDHGB2 MYO1H AGAP3 TMPRSS15 GRM3 FGA CACNA1I FER1L5 IGHMBP2 KRTAP12-3 TINAG JPH3 CDC42SE1 SLC6A3 ACOX1 ABL1 EGFR APP DHX34 SLC5A7 OR1L8 SPATS2 SCN3A WDR87 PRDM10 MTMR10 KIF20B FRAS1 SCAF4 RAVER1 KRT13 QKI SMARCAL1 APC PTGS2 OR6T1 DLEC1 SLC44A5 MICAL3 ANKRD12 UBR5 TSEN15 ZNF425 SARAF RHAG TP53 CPM SIGLEC1 PLEKHF2 KMT2A TLL1 PCLO LRRC40 KCNQ4 PRSS38 FOXO3 LTBP4 ZNF462 TENM4 TTC3 MUC15 AGBL2 KRT9 DDX25 TTC31 DYNC2I2 SAMD9L DDX1 POLG ATP11A SLX4IP SEMA3E OR52B6 FUS KMT2C KCNK9 FHIP1B PIEZO2 OR10J1 SLC13A5 SLC9A4 SEMA3C DNAH2 GBX2 LPIN2 CDC6 SEC31B INPP1 CEP290 ELMO1 SH2D3C CNOT1 ITGA2 BNC1 CFAP47 TRIM2 CDH13 KLK12 MGLL SAMHD1 RFC1 PDE4DIP FLACC1 SPOCD1 KLRF2 KCNH4 NLRP12 ACOT12 POF1B TMEM33 KRT28 EPHA1 ADAMTS5 DAGLB CD163 DMRTC2 PASK SERPINB3 YWHAB MAPK7 P2RX1 POLR2A METAP1D OR10W1 WNT7B DHX35 BICRA SIGLECL1 GLI1 CD5L GIMAP8 PCARE MCM5 OR52J3 SHROOM2 CNTNAP2 PPFIBP1 KIF14 ANXA6 RUSC1 CCDC183 CWH43 OR4M1 BCAR1 SOS2 TRMT44 CLNK UTP20 AMPD1 NPEPPS MTMR12 U2AF1 SH3RF2 KLK10 KDM4D RBM46 GPR85 KIF4A OR5D16 EPSTI1 MYOM1 PTER FCER1A THRA TAF1L ESYT3 CCDC170 OR6V1 LY6G5B METTL4 DLG4 PLEKHG1 NF1 SYNDIG1 SEC14L3 OASL TRIM29 PITPNM3 GATB RBM19 AMBRA1 HDAC4 NBEAL2 GOLGA4 FSCN3 GPLD1 WDR17 GALNTL6 CYB5R4 FDPS FARP2 BSN SLC38A10 NAPRT CTRB1 CHD6 FXYD5 DHX30 COL6A5 PXDN ERICH1 GID4 OR5P2 SH3PXD2B PMPCA MRPS26 PRPF8 FAM135A TEX44 OR1G1 MDN1 NAT2 NGF COL4A3 KLHL26 BMPER CHL1 SEC16A MARCHF3 GBP5 SHOX2 DYNLRB2 ITGA4 ABCA13 MID1 AMOTL2 SUMF2 LUZP4 KRTDAP ZNF470 NKX2-6 PRICKLE1 MON2 ATRX TSC1 PLPP7 GRAMD1B EVPL EMILIN1 ATAD2 SLC7A13 JAK1 PPM1F STX11 SEL1L2 TAF1C ACSM4 VWA3B ENTPD8 ADAD2 PANK3 FASN B3GNT3 APLNR FLRT3 CENPC ZFP64 ZSCAN5B CNTN4 KPNA3 KCNU1 OR1Q1 LILRB4 TBX22 ST8SIA6 CLASP1 LBP BACH1 SF3B3 BRD4 HTR1E HEPACAM2 HMCN1 PHC3 EDARADD GCC2 RAD21 SACK1G AOC1
